Paper: PMC3506573
Gene lists read by software from the paper's tables and supplementary files (Rummagene). Names were converted to human gene symbols, whatever the organism studied; row order is not kept.

Column: pone.0049943.s009.pdf-0-Symbol
Caption: in the library, two shRNAs that targeted different regions of the mRNA were designed (**Table S1**)  List of clones in the phosphatome library. The gene symbol, name, and accession number of the genes represented in the library are indicated. The sequences of the two shRNAs for each gene and the z-scores of the hydroxyurea screen are also shown.(PDF)  Click here for additional data file
Genes (103): ACP1, ACP2, ACP3, ACP4, ACP5, ACP6, ALPG, ALPI, ALPL, ALPP, BPGM, BPNT1, BPNT2, CDC14A, CDC14B, CDC14C, CDC25A, CDC25B, CDC25C, CDKN3, CILP, CTDP1, CTDSP1, CTDSP2, CTDSPL, DAPP1, DOLPP1, DUSP1, DUSP10, DUSP11, DUSP12, DUSP14, DUSP15, DUSP16, DUSP18, DUSP19, DUSP2, DUSP21, DUSP22, DUSP23, DUSP26, DUSP29, DUSP3, DUSP4, DUSP5, DUSP6, DUSP7, DUSP8, DUSP9, DUT, ENPP1, ENPP2, ENPP3, EPM2A, FAN1, FBP1, FBP2, G6PC1, G6PC2, G6PC3, ILKAP, IMPA1, IMPA2, INPP1, INPP4A, INPP4B, INPP5A, INPP5B, INPP5D, INPP5E, INPP5F, INPPL1, ITPA, LHPP, MINPP1, MPRIP, MTM1, MTMR1, MTMR10, MTMR11, MTMR12, MTMR14, MTMR2, MTMR3, MTMR4, MTMR6, MTMR7, MTMR8, MTMR9, OCRL, PDP2, PDPR, PDXP, PFKFB1, PFKFB2, PFKFB3, PFKFB4, PHLPP1, PHLPP2, PHOSPHO1, PLPPR2, PXYLP1, SBF2

Column: pone.0049943.s009.pdf-1-PHPT1
Genes (97): HACD1, HACD2, INPP5J, PDP1, PLPP1, PLPP2, PLPP3, PNKP, PPEF1, PPEF2, PPFIA1, PPFIA2, PPFIA3, PPFIA4, PPM1A, PPM1B, PPM1D, PPM1E, PPM1F, PPM1G, PPM1K, PPM1L, PPM1M, PPME1, PPP1CA, PPP1CB, PPP1CC, PPP2CA, PPP2CB, PPP3CA, PPP3CB, PPP3CC, PPP4C, PPP5C, PPP6C, PPTC7, PSPH, PSTPIP1, PSTPIP2, PTEN, PTP4A1, PTP4A2, PTP4A3, PTPDC1, PTPMT1, PTPN1, PTPN11, PTPN12, PTPN13, PTPN14, PTPN18, PTPN2, PTPN20, PTPN21, PTPN22, PTPN23, PTPN3, PTPN4, PTPN5, PTPN6, PTPN7, PTPN9, PTPRA, PTPRB, PTPRC, PTPRCAP, PTPRD, PTPRE, PTPRF, PTPRG, PTPRH, PTPRJ, PTPRK, PTPRM, PTPRN, PTPRN2, PTPRO, PTPRQ, PTPRR, PTPRS, PTPRT, PTPRU, PTPRZ1, RNGTT, SGPP1, SIRPA, SIRPB2, SIRPD, SNAP23, SSH1, SSH2, SSH3, SYNJ1, SYNJ2, TNS2, TPTE, TPTE2
